Paper: PMC13507164
Source: Rummagene, which extracts columns of genes from supplementary tables. Genes are given as human symbols even where the study used another organism, and not in the table's order.

Column: 41392_2026_2852_MOESM3_ESM.xlsx-Supplementary_Table_2-Gene_Symbol
Genes (2466): SSH3 GABBR1 CIC RARG LDLRAP1 PEAR1 YPEL5 RAPGEF5 TUT4 RCSD1 INSIG2 CKMT1B CYP2S1 SELENOP MIX23 DCAF6 PDLIM7 WDR91 TMEM219 RICTOR PRPF40B PAQR7 LRRC27 DIAPH2 RALGPS1 MNAT1 ATP7A BMP2K PSTPIP1 CARD6 DPM3 RFTN1 CAMSAP3 DENND1C SELPLG GLB1 AQP9 STK25 MACROD1 HMBOX1 ERP27 FAM151B CATSPERD SUSD3 KLHL24 AEBP2 SF3B1 KBTBD11 TMEM86A NCOA6 PEDS1 CHM MPP2 MORN3 MAML1 SLC9D1 KIZ HORMAD2 PANX1 EIF4EBP1 DCAF15 NADK2 GPLD1 ATP4A AVPI1 CAMK4 CHCHD10 HAAO CDHR3 LRMDA SLAIN1 ZNF845 IL2RA EPB41L2 CNR2 LGALS8 TSC22D4 NOPCHAP1 LCN2 RALB BHLHE40 SIPA1L3 PLEKHA6 PPP1R13B SYTL1 NIPA1 TCN2 GNAL CAVIN1 GIMAP6 STK17B GJA5 ABHD17A EPHB2 SLC66A2 CAMK1D EDC3 TP53INP1 SOS1 FTL C9orf72 ERGIC1 DDX50 KDM7A TFAP4 GNB2 HEXB ELL PTPN13 ZNF580 TXNRD3 FAM114A1 IMMP2L PARD6G REST FRS3 ADRB2 RNF123 KLHDC1 IRF2 ISG20 ZCCHC7 VASP CIART BMPR1A BCL3 PPP1R3C NR1H2 ENTPD6 GSTM1 LNPEP PCBP4 KLK8 HK2 ARHGAP20 MACROH2A1 GBE1 KRABD3 ARID1B SAMD9L ACADS HCST CYSLTR1 NISCH STX2 SH2D3C GAPDH COCH CELA1 FAM168B AOPEP PPP1R3B FIBP TMOD3 PAXBP1 COL1A2 CEP170 RAP2A MNT PXN CYP2D7 SYNE3 S1PR3 TMOD2 EEIG1 RNF152 INPP5J KIF21B NAAA DZIP1 ZBTB20 KLHL26 HEBP1 ITGA2 CD79B USP25 NLRP1 TRAFD1 B4GALNT2 VPS39 SIPA1L1 C11orf68 ETV3 WDR45 ARL2 AVIL GPI NTRK1 MAP3K13 SAMD4A TBC1D16 AIFM2 AGL LRRC25 RPS19 TMEM201 PFN2 CTTN PRELID2 NLRP3 ALDH1A3 LPP INPP5D CASP6 VSIR F2RL2 FBXO21 ITPR2 NRBP2 TBC1D20 NEUROG2 TMEM63A TSPAN14 PHF20 UGDH IL13RA1 IZUMO1 RTL5 BIN3 FGL2 NYNRIN SLC19A2 LYSMD2 RCOR1 AR PEX13 ADCY3 DTNBP1 CD244 ZNF692 PLA2G12A POLG RHOH SYCE2 SEPTIN9 ESM1 LST1 ANGPTL6 SLC41A3 POMGNT2 MGRN1 GPR152 GRK2 IRF2BP2 C19orf47 GREB1 NHERF2 APH1B CTSH DENND1A RSPH1 RTN4RL1 LRTM2 RIPOR1 RAB2B SMAP2 SRP72 ARMCX1 KLF11 PADI2 GOT1L1 COX4I2 GCOM1 AQP11 SNAI1 RNF220 DYRK2 GNA15 CHST12 SOCS3 ALDOA OXR1 TNFRSF8 EPHX1 CCDC106 MYLIP PRR5 ARL4A PACS1 SMIM24 NFKBIL1 GNAZ UQCC2 TBC1D1 ZFAND2B SLC2A9 KLHL6 P4HB ANXA3 JARID2 DAXX MVB12A CTC1 TARM1 SLC12A8 NUDT14 COPE FGFR1 HGFAC NDRG4 DMAC2 PLPPR2 HIPK2 FOSL2 P3H3 TAMALIN IRF2BPL SNX1 GRIK5 UNC13A TBC1D23 PLCXD1 DNAH17 GPX4 ASCC1 NEIL1 VLDLR RASGRP2 KLHL36 COL20A1 SLC4A11 MAPK1IP1L MAP3K19 SDC3 CD37 ZFAND3 USP35 AUH CLN6 SECTM1 COX7A2L SNAPC2 NIBAN3 JMY PTPRE FUCA1 TSNAX SLC12A6 ABI3 ZNF394 WNT11 FURIN ZMAT3 RAB24 AGAP1 GIMAP1 RB1 CEBPB SMAD4 AIF1 PLXDC1 SLC12A7 COMMD7 SYNGAP1 NHERF1 FRMD4B PCMTD2 MYL11 VEGFB USE1 NRCAM DDIT4 FAM161A WNK4 RASAL3 KMT2C ENPP2 ATP2A3 ACBD6 CNN2 ATP8A1 PRKAA1 ACOT11 EXTL1 NDUFV3 TF CCNG2 FAM117A STRBP TAB2 PIK3R1 KDELR1 SMARCA2 OPLAH MAP3K15 EVA1B RNF122 P2RY14 RELL1 CORO7-PAM16 SLC2A8 PLXNA1 ARTN PHF1 BAZ2B LRRC1 ECI2 TRIM6 AMPD3 SPATA6 IRGM CFAP43 MMP2 ARMCX2 TBC1D32 SIL1 TRPC4AP AMIGO2 ERLIN1 TMEM273 IRAK2 CELF5 MSH6 PIM2 PPP6R2 DENND2C ADPRH RAB44 MIPOL1 ZBTB25 RNF130 SPEG TMEM176A ATP11B FNDC10 CTIF TMEM71 DKKL1 TPBG PLEKHA4 RNF126 TBCEL-TECTA YIF1B PTH ZNF292 ATP6V1G1 SAAL1 DNM1 PLEKHA5 DHX58 SPINDOC CACNA1D COX6A2 CCR7 OAZ2 HSPB1 RSPH9 NOS2 IL6ST EXO5 PAG1 RPL22 WNK3 CASS4 SPCS2 GZF1 TCIRG1 FBXL8 SIRAL2 PRSS35 EGLN3 SEPTIN8 ZSCAN2 LETM2 PLCD1 TENT5C MBTD1 SAMTOR FOXJ1 PLXNB2 ARHGEF40 CPM PARP16 RASGRF2 SATB1 DACH2 CHST15 OGFOD2 SPMIP4 MACO1 NEURL3 SPATS2 EZH1 GPR108 ADAM8 RXRB GRINA MAN1C1 CORO1B RNF169 GNG2 FBXO10 MATCAP1 PKHD1L1 KCNAB3 SLC4A4 E4F1 OSM CAPN5 EMID1 VEGFA CD8B CHURC1-FNTB ITGA10 ESS2 LRP12 LIF C21orf91 CAPN8 ARHGEF39 IQSEC2 PRRT1 TERT GPAT3 ESPN RARA RBM47 WHAMM LDHA FAM234B OS9 GTF2IRD2B CD300A RAP1GAP HSDL1 PARD6B BRWD1 CRACDL PRKRA KDM3A TNRC6C RABAC1 TCP11L2 CNKSR1 PNRC1 USP22 SNRPN NSA2 NDRG1 MAPK13 TSHZ1 PDGFRB MGAT4B NEK1 DPF1 GCNT2 NUDT2 IMPA2 BCL11B SDF4 DCPS GNAS ARRB2 MTHFD1L ARSK EPS8 TMEM74B CTPS2 TNS2 RHBDL3 SMTN BEND5 PCYT1B MBP PLAC8 CLCN3 F3 IL4R GPR146 HTR6 CYB561 RETREG2 CHDH AAK1 SLAMF6 NET1 CXCR3 TNFRSF18 PLEKHG5 KLHL21 KIF1A PSRC1 REM2 IDH2 FOXF1 PECAM1 WWC2 NXPE3 VPS37B ZFP3 AGBL5 PRXL2C PIAS3 SPIRE1 JAK3 SEMA4G HBP1 ZNF341 PDE4B RNF128 MTLN PRNP FOXO1 SDC2 CBX8 CD247 DENND11 HIC1 RNASE4 VDR ACTN1 F11R LDB1 CFAP410 TLE5 BATF ACACB SPIN1 CPE IP6K1 SEC31B DCTN4 HPGDS ERICH1 FTH1 CDK19 CYTIP RPL36 NLRC3 PLAT N4BP2 HSD11B1 ITGA1 MAP6 PHC3 MAU2 CSN3 CARD19 SCARB2 AP1G2 JCAD TRIP6 TUBB ATP2A1 PLA2G4E RNF208 CLEC2D LONP1 THEMIS HDAC11 SLC25A37 INPP5K NMNAT3 MPST SEMA6C TMEM35B PFKFB2 BCAM SIAH1 CSTA MTARC2 CXCR1 FOXO3 ABL1 ANG DDB2 MED15 DRAP1 ABCG2 ACOX3 RIPOR3 ACTN2 TRIM16 LAPTM4B KCTD6 PJA1 RASSF1 TBC1D2 TBC1D8 THAP4 ARHGAP10 P2RY10 ZFR2 ITPK1 RPL18A ZNF217 TRERF1 ME2 TENT5A HIP1R ADGRG5 CDKN1A ARHGEF17 TREML2 PIK3IP1 S1PR1 ASCL2 SLC43A2 SCAPER TMX4 CD2AP PIK3C3 GNA13 UBL3 RPS21 RCBTB2 TFR2 FSTL3 NGLY1 TDRD9 RFX3 RPS5 ATP10D MCRIP1 IQGAP2 PCGF5 P2RX3 SNCB EPOR BLOC1S3 ALDOC GIGYF1 KSR1 SLC41A2 RASGRP4 P4HA2 APOBR ETHE1 EPB41L1 TNFRSF1A DTX3L H3-5 FHIP1B DNAJC6 SLC35D3 MAP7D2 ZNF787 ID3 ASS1 ELF1 CAMKK1 ADRA2A TMEM150B DIXDC1 CIPC ZNF226 SGMS1 PBXIP1 DLK1 SPACA9 PLCB4 PGLYRP2 CCDC92 RBFOX2 FZD7 SESN3 NR3C1 LGALS16 LEMD2 ABCA1 DLGAP3 MAT2B PRSS1 DAP IGF2BP2 DOCK7 EFNA5 PRKCD SYNGR1 MAF1 VEZF1 PYGL LIN37 TPBGL CAMTA1 ABHD18 IER3 LLGL1 RIPK4 MTMR11 EPPK1 SH3PXD2A TMEM43 BNIP1 SRRM2 SERTAD1 RPS15 AGO4 ETS1 ASAP3 GPBP1 UCKL1 ATXN7L1 NINJ1 TRMT10B CPEB2 TMEM184B ALDH1L2 VMA22 PORCN TMEM9 MYL7 STXBP2 CYBC1 DACT3 RACK1 CCS TMEM217 CTSB MAPRE3 SLC48A1 TMEM176B EID1 PDE4D PPM1K CORO1A TNNC1 FSCN1 CNDP2 NEDD4L AQP3 GLG1 HDHD5 ZSCAN25 ARHGAP33 CCR9 MAML3 RALGPS2 HDDC2 RUNX1 ALDH6A1 CUL9 CCDC136 DNAAF9 AKAP12 PIK3C2A CREG1 KREMEN2 OSBPL1A HADH MIDEAS VAMP4 TNFRSF25 CACFD1 MAPK15 SFXN3 PKP2 ABLIM1 BASP1 PARP11 SLC26A11 SASH1 ABCG1 ZNF775 PREX1 CLMN SOX12 MAP3K4 ITPR3 ZNF365 PIK3AP1 CD164L2 CYP27A1 PTPRF CCDC159 LMF1 TSLIG3C CCDC6 MST1 ZBTB7B HIGD1A XPNPEP2 GDA HLA-DMB FAM168A ARRB1 CDC42SE2 ZFP28 CARD11 ZMYND11 BCR PRKAR1B ERN1 WDFY2 RASL12 SBF2 GRN TESC NFX1 BLVRB ATG12 GYG1 EEIG2 MOCOS MXD4 TMEM64 LAMA5 ANKRD35 LTBR CBR1 KIF5C ANP32A ZDHHC23 IGF1R LZTFL1 ABLIM2 MYORG MANBAL EXOC4 SNUPN PRICKLE3 USP3 TEC WDR19 NTN1 ZNF622 MACROH2A2 CDKN1B SMURF2 ORMDL3 CEP170B BICRAL TNP2 POU6F1 ZDHHC1 MYCN PGAM1 F2R APLP1 ADM2 TNFSF13B SH2B1 PIAS1 ATP5F1D FXYD7 RAVER2 PDK1 RPL18 SSBP2 KIF7 TMT1A SDCBP CLNK PTP4A3 MTFR1L ZFP90 MAP1B WDR24 CDC42EP5 GRK6 FNDC3A TUBB4A MAP4K3 RPLP0 RAB3D MAPT LY6G5B FAM110B CFAP144 ALDH1B1 SYPL1 MEF2D BRDT ROBO3 ADCK1 SORD NBEAL1 ACP6 FAM241A FPGT KLF2 YPEL4 TRIM7 RAB39A IFNGR1 GZMH ALKBH2 UQCC5 CERCAM ARL5C RPLP1 C6orf132 ACSBG1 SFT2D2 MED13L CACNB1 AXIN2 HRC CHRNA5 TCF4 GLIPR2 VIPR2 IFT81 PACSIN3 EAPP B4GALNT4 WBP1 LEF1 TRAF6 STAMBPL1 EPB41L4B GRHL3 SLC8B1 CREM EPCIP PRSS57 RAB19 EPS15L1 BRI3 ITGB4 POLN LIMK2 SEPTIN3 SERPINH1 DARS1 FBXO36 TBL2 TLE1 TLR6 PBX2 KIF13A EIF4A2 SH3BP4 SAP30 STON2 OVOL1 OGFR TANC2 TBX6 EHBP1 GPR45 FAM199X C1QTNF4 PPARD SELENOM ENPP5 YPEL3 INTS12 GARIN1A RPL19 ZNF777 MIMS1 RXYLT1 FOCAD HS3ST6 UBE2G1 TOR4A ATP13A2 SEPTIN6 CD7 TBC1D8B S100A1 MYL10 ADAM33 TRO FAM78A LYPD6B LGALS3BP PSAP ATG10 SNX18 IFNAR2 ZNF654 PRDX4 RFX2 NAGA SCPEP1 MGST2 PODN BNIP3L RBM43 UNC119B SLC25A24 IFITM5 NEURL4 C9orf50 CACNA2D4 LRRC8C DGAT2 DOK4 SETD7 GSTP1 PPP3CC RASA3 TRIP10 UBTD1 GKAP1 OPTC CASTOR1 TRIB2 PFKL FLOT1 MOCS1 PRTN3 ST6GAL1 ZSWIM5 CDKN2D GAA PPP2R5D EYA2 PHKA1 LRRC28 SPAG6 PVR LCOR CACNB3 LY6E RORA CEACAM4 KLF3 REEP5 ABCC3 AGRN ARL4C CYRIA SEH1L GDAP1L1 DYM MOB2 LOXL2 CXCR6 RAB34 DHX34 CLEC10A NR1D2 FBLN1 PITPNC1 LTB4R2 CSTPP1 CBX4 TMEM59 FCHSD2 ANKRD29 IGSF23 ZNF516 CACNA1S KHNYN CPT1C PPP2R2C UBA7 CDC42EP2 SH3BP5 BIVM-ERCC5 ITM2C RAPGEF2 GNGT2 ZNF704 NCF1 COL18A1 PLEKHA7 ALDH1L1 ZEB1 SAMHD1 NECTIN2 SLC35D4 KEAP1 XYLT2 GPRASP2 ELF4 ZNHIT1 VILL GLRX MAVS TMEM37 GNAI2 SLC50A1 TNNT3 STAT3 GOLGA7 NTAN1 SPIDR WAS ACP5 LDLRAD4 RRAS2 ZNF526 PKN1 IL12RB1 ARSA EMILIN2 IL10 CHD2 ST6GALNAC2 NUP210 SLC2A4 TET2 PLXNB1 MINK1 GLP1R BICRA C1QTNF12 NCOA3 TMEM123 HK1 CCDC117 WASL PC LPIN1 APPL2 APH1A PAK1 NXN UBXN1 S100A13 PAPSS1 MAST3 RALGAPA2 ENDOU SORL1 C1QTNF6 IL4 KHK IZUMO4 TEX264 MAP2K6 DHX40 SNAP47 PCGF1 S1PR4 ASRGL1 TMCC3 ARHGAP15 KDM3B GDPD3 HDAC7 TTBK2 BNIP5 SQSTM1 JSRP1 TJP1 UBE2E2 TRAPPC6A ARL13B ZNF618 ENAH SLC25A45 F12 AKAP8L HILPDA RNF38 NHSL2 THNSL2 FGD2 LRIG2 RUNDC3B PFKFB3 CREB5 DIP2A EIF4E3 LZTS2 SPMIP6 IL7R RASA4B GPSM3 ALDH2 LSR DNAH8 PARP10 TRIM69 CREBRF ANO7 COL1A1 TSKU FCHO1 MCOLN3 OSBPL10 ANXA2 GNE VPS41 SLC52A3 SLC22A17 GUCY2D AS3MT DPY19L3 AFF1 DIS3L2 ARL5A SAV1 SLC27A1 FES TNS3 PDLIM2 HAL ST8SIA1 VRK3 USP28 ARMCX6 LTK FRY DIPK1B SNX21 GPRASP1 DAO RPL10A LYNX1 STC2 TRAF3IP2 GATAD2B EFHC1 PRKD2 MCOLN2 ATR ENDOG TSPAN9 ACADL PAXX NME4 FGD3 LUM SDCCAG8 AJM1 FHAD1 IFT43 MGAT4A SLC30A2 RPL26 TTC34 LTBP4 FXYD1 LRPAP1 RCOR2 BAIAP3 ARRDC1 UBXN6 PPARGC1B ZNF574 BAMBI CMIP RND2 GIMAP7 WWC1 AFG3L2 PSMB8 USP11 CYFIP2 UNC93B1 RADIL ASAP1 DAPK1 PLPPR3 ELAC1 NUMA1 LTB ZNF821 SH3PXD2B MARCHF7 BMPR2 ACSF2 MTSS1 JUN ZAP70 SKAP1 LIX1L ATF5 GPR162 GBP2 BACH1 NID2 RNF19B HACE1 MAML2 STON1-GTF2A1L RPL29 PMEPA1 WDR13 ANXA4 MOXD1 SIPA1 MTMR3 FAM117B BATF3 CALY DENND4C SLC38A3 UBE2R2 EVI5L PLCG1 FOXJ3 RIPK3 TMEM63B CCDC28A TRIM3 ADORA3 TEX2 AFDN THRA PIGA SLC25A23 FBXW4 SERPINE1 SRGN ACAP1 SCGB3A1 SINHCAF ZBTB10 TBC1D10C DENND2A MPZL1 USF1 ABHD8 DVL1 APP XPC RLF GGN HMOX1 RGS10 CMC1 WIPI1 C19orf12 ME1 SIRT5 ZNF287 GATD1 FGD5 ZCCHC24 PLTP HPSE OPTN CSN2 OSBPL2 ABLIM3 USP21 KDM5B NOCT LPAR2 MBOAT2 HS1BP3 TULP4 DLG4 VSTM5 HOOK2 FOXC2 ABHD4 MTCL2 SHARPIN RBM11 SFI1 SP3 HES6 GSN ANKRD37 MRGPRE FAM193B TTC7A GPR141 SPSB1 PDLIM1 SH3D19 ZBTB42 SPG21 KIAA1549 CUX1 LACTBL1 CP ADGRA3 HMCN2 CACNA1H TIPARP SCAND1 KANK1 METRNL ACO2 MZT1 ANXA11 GPANK1 TSC22D3 XPA UNK IL9R ITPKB DNM2 ID2 DOCK6 GRIN1 SCAMP1 KDM2A LINGO3 PKM PERP PYGM MOB3A UNC119 ZNRF1 NSMCE1 TRPM2 UBALD1 PKIB KLC4 KDM6B TUBB6 TRIM46 MICOS13 NOP53 ADGRG6 DBN1 NEB SNX20 RASSF2 TCEA3 TUBG2 LZTS1 PHF21A SFMBT2 HDAC4 TPH1 OXLD1 NEIL2 ANKRD24 NFYA TGM1 LAMTOR2 KAT8 AP2A2 PALM TGFB3 PHF13 OGT NTPCR DNAJB13 AMZ1 ABHD16A CRIM1 GZMA NTNG2 OSMR SNX2 CDC42BPB FANCE FAM133B WDR54 TK2 CYP4F8 SCP2 RAP1GAP2 C8orf58 RPL32 CIZ1 CD93 ITGA6 SLC37A4 ARHGEF11 ZNF524 PLOD2 NIPAL3 SLC44A2 TPD52 SNTB2 MEX3D FRMD8 QDPR JAG2 AAAS FGGY SYNGR3 TAP1 HECA RBPJ INSRR PAFAH1B3 CDK6 FLVCR2 HSPA1A NCOA4 MTA1 RNF138 SMURF1 ENTREP3 MCF2L ZNF219 TLR1 SRSF12 KANSL1L CUEDC1 ZFYVE1 DNAJB4 CTNNBIP1 SPATS1 POLM ZER1 MARCHF9 TNFRSF4 MTURN CD55 ST8SIA4 KLHL18 P2RY2 DOK7 TMED10 NUCB2 SURF1 CD24 ADAMTSL5 SELENBP1 ZIC2 B3GNT3 DUSP22 PYROXD2 BICDL1 SUN1 FCMR CTLA4 TCF7 CXCR4 SIT1 TRIM11 HMG20A TOR1A RILPL1 BORCS8 GADD45A RIMKLA SORCS2 N4BP2L1 DNAI4 CNTNAP1 SH3GL3 REPS1 PLIN2 GNA11 CELF4 CD300LF CTSA SMPDL3A AK1 TET1 PRLR MAP3K1 SLC12A9 LPAR5 GLOD4 MAP3K3 SERPINI1 TBC1D22A CRYZ ACOX1 BCAR1 POLG2 ANTKMT APOL2 PRKCZ RAPGEF3 ARHGAP26 PFKM HERPUD2 GPR137B SLIT1 RNF31 RAB11FIP5 NOD2 FN1 ITSN1 TMEM45A FBXL12 ITGAE SNX3 ZNF358 ATOSA GSTO1 PLIN3 L1CAM NDRG2 SENP7 SRR KLF13 AGAP2 DCAF4 ARIH2 MKNK2 DNAAF5 MAP3K9 SRC RPS16 C3 FBXL14 SH2D5 CHD3 ZNF316 DCXR PGM1 ARHGDIB FHIP2A DNMBP NAA80 TSHZ3 CD72 RNF144A KIF5A IER5L MXI1 RNF217 ENG INPP5A B4GALT1 CAPN2 RAD52 MARK4 TIPE2 GPR55 KIF2A PRR15 TCTN1 ADGRL2 CDK5RAP3 LMNTD2 PCSK4 KCTD11 TWF2 SERGEF TRIM41 RFX7 RNF13 PLCG2 USF2 CHSY1 PRDM1 GPR3 LAMB3 LAMP1 ALS2CL KIF3A CDS2 TRAT1 RFLNB CPT1A HCFC1R1 EXOC6 PPP1R13L GALNT6 SCRT1 MILR1 GAS7 EPCAM ZNF768 KRT18 KRT19 TMEM220 ANKRD10 SMTNL2 KIF17 RGS9 TOM1L1 HPCAL1 RUNX3 CYB5A HECTD4 PARP9 ZNF18 SUSD4 FRZB EPHX4 PDZD2 KLHL22 AGTRAP SEMA4F ERO1A DTX4 CRTC3 RPL34 SPATA6L SHISA2 NLGN2 TTYH2 ASB16 EML6 TG TXNDC12 ZNF236 SERF1A STKLD1 R3HCC1 CCND3 PIK3CG TBC1D4 SPRED3 SLC22A5 TNIK STX4 NFIA ICA1L KIF19 ZNF362 ABTB1 MKRN1 MMS19 SPNS2 KIT HIVEP2 CNNM2 N4BP1 NAMPT SBSN ULK1 MGMT IGFBP4 RPS14 SLC17A7 KCNG2 GRK3 NUFIP1 FYCO1 FAM169A GNB1L SLC6A19 OMG MIDN NTRK3 PPP1R15A RGS14 TGFBR3 INSR RNF111 CORO2B TNFRSF10B BEX3 PINK1 TRABD VPS28 GSK3B NFATC2 COMMD1 PTPN18 SGSM2 IFT25 DELE1 GFI1 AIF1L SLA2 ATG9B CD200R1L RHOD HS6ST1 GCM2 JAKMIP1 ZFP36L2 IFNGR2 RPS6KA5 SEMA6B TP53BP1 TTC38 JDP2 HLA-DQB1 PFKP DNAAF2 ACRBP RAB27B GRTP1 GBP6 ANKZF1 ZPR1 KIFBP IFT122 FAF1 ARHGEF28 LOC102724197 SLC49A4 SPOCK2 KATNA1 GTF2IRD1 SMPD1 VPS72 RRAS HLA-DMA GRAP2 FBXL20 MAP2K1 VEZT NPC2 FOXK1 DLL4 GGA3 CD226 SWAP70 FAM174C HLA-DOB GNG12 TRIM24 MRPS16 FOXD2 WWP2 HIF1A P2RX7 TPCN1 RAB31 CHCHD6 MCAM GPSM1 DGLUCY LRRC32 ALKBH5 NSD3 AIG1 ELP2 JMJD6 DTX1 COX7A1 AKR1B10 ZNF629 POLI ACE EML2 PGF KIAA1614 VHL CREBL2 RAB33A MED12L CLYBL LDAF1 SHC3 GLUL ADA DRC9 EGLN2 RPUSD4 KCNH2 APC2 R3HDM1 PLEC POLK PRR12 MLLT10 NFE2L2 NRIP1 PGAP3 ZNF319 EGLN1 APBA3 MBNL2 FAS SSH1 P2RX4 ADPRS GABRD FGD4 GAREM2 MCFD2 PPP3CA SLC28A2 ANKRD13D RHOB PSMB9 SMAD3 LCA5 CYP4F22 ZNF496 SERPINB1 MREG MAFF FDX1 PLD4 RGS12 LMO4 MROH1 VCPKMT AMZ2 EEF2K CANT1 BNIP3 HYPK ZBTB12 TRIM62 ZNF687 RSBN1L TMED3 TPI1 IMPDH1 MXD1 FFAR2 SEMA3A RPS9 PRR5L NAXE TANC1 MNMIP1 RGS11 SUSD6 ACVRL1 BCL9 OPHN1 PPME1 CCDC57 CYLD KMT5C PRKAG2 NR1D1 TMEM119 KDM4C ERGIC3 DDC TMEM51 VPS8 ARFGEF3 UVRAG PSD4 MDM2 PIK3R6 FAAH DAZAP2 CYTH1 HSCB NPR2 MADD TNNT1 SLC25A36 NOXO1 MFGE8 VAMP3 ITGA2B DCLK2 CD47 REEP1 DPP4 PLXNA3 PLAAT3 HELB HPS1 STAM NUMBL TMEM222 SELENOW GIPR MAPK8IP3 TJP3 AK4 SBK1 KLF7 SLC36A1 ZNF34 EPN1 LBR NKIRAS2 RTF2 WDR81 DRC1 CCNJL MRPL14 GMPPA THAP3 KLRB1 ENTPD1 OSBPL5 FLI1 RABGGTA GRAMD1A ARHGAP27 TGM2 FAM234A LRP4 COL5A1 PADI3 SNTB1 BRSK1 ST6GALNAC5 TMEM221 ABR ARHGAP18 ACOT1 NCOA2 PRRG1 SYK CHD5 TSPOAP1 SASH3 TRIOBP ENPP1 IL16 MMP11 ITGB7 ZNF277 HPS5 ATXN1L MAP3K20 EPSTI1 PLEKHN1 CEP97 TUBB1 CAPN1 YAF2 ST3GAL1 RBCK1 UBA52 CAMK2B MIMS2 EXOSC8 PIWIL2 IRF1 MR1 PRDM16 SH3BGRL3 CYSTM1 ZBTB18 APBB1 RHOQ SOAT1 PGK1 PCGF2 ZNF532 CROCC BBOF1 PARP6 RPS24 RIPOR2 TRPM4 DEF6 KCNQ4 TMEM106A PLEKHG3 DDIT3 ABHD14B DCAF5 RBBP5 CWF19L2 RPL13 LRP5 FCHSD1 VCF1 ING2 ADCY6 PRIMPOL TBC1D9B TNFRSF14 CPNE5 PROSER2 ATG16L2 ESR1 CLEC2L SMYD3 MFNG PGAP6 SYNM VDAC1 MCCC2 AKAP7 ZMYND8 SOBP SUSD1 CNPY3 LTO1 MICALL2 FUT8 NAV2 LIN7B FAM3A C1orf198 FARS2 WARS2 STK32C ITGB5 CCDC85B ARHGAP45 ARHGEF10 HEY1 FAM171B ARAP3 PRRG4 DHX35 OOSP1 MAF TDRD7 TLE6 NFIL3 HCN2 KATNAL1 GADD45GIP1 KAT6B RAB5C GNS DTX3 F2RL1 GLIS2 ZNF652 TMEM191B NPEPPS HTRA3 SCD CCDC33 STAC2 DNAJB1 C3orf70 CEP19 TGFBR1 PLSCR3 AKT3 DNAH3 PGM2L1 FBXL4 COX14 PHLDA3 RASGRP1 MYH7B ENPP4 ASXL1 DGAT1 ARHGEF3 HIF3A C16orf54 TAFA3 NMUR1 MGARP ALOX15 DSCAML1 DNAJC5 SEMA4D PIERCE1 PARK7 FEZ2 GRHPR FAM162A EPM2A ZNF395 CDH1 MVB12B TSPAN33 BAIAP2L1 HLA-DOA EHMT2 HRH2 ATG4C PLEKHH3 ACCS DAPK2 BCL2 HTATIP2 EZR OSGIN1 FAM114A2 PRICKLE1 CYRIB MINAR1 BEGAIN KDM4B ANKRD44 ZXDC ACVR1B PRUNE1 RAB6A TMEM8B PNPLA7 CCSER2 SMYD1 GATM GRAPL RPLP2 SERTAD3 ARAP1 ADAM15 RNF167 ELP3 PBX4 PRR7 RAB37 TMEM140 FLT4 NICN1 COPZ2 MATK GALK1 BORCS6 NT5C2 COX6B2 SDC4 ADGRD1 GPS2 JUND ENTPD5 ARHGAP9 FLYWCH2 DOK1 CD48 ADGRG3 CA9 ATG14 ARHGAP12 MEF2A GRB10 C12orf75 UBE2E3 RERE ULK3 EXOC7 PIK3CD INSL5 APLN ACVR2B TECPR1 VIM GFRA1 OIT3 TNKS HDAC5 TRIM71 VOPP1 TOM1 MGST3 DUSP7 FLYWCH1 TMEM59L PTPN14 BLCAP CNP QSOX1 PDCD4 MANSC1 ATP9A SPRED2 AIP TMUB1 MAN2A2 TBC1D14 TCF25 PRKAB2 SLC22A4 GPC1 CUTA GHSR LRP1 FNBP1L RASSF6 TMEM50B C1orf21 EXOC2 ALG11 LAMTOR4 PRKCSH FAM13A FGF11 GALT DYSF HYI LBH KATNIP ARHGEF18 CDK2AP2 SPNS3 BRI3BP GYS1 ZC2HC1A CCNI PIGX DST BBC3 PCSK1N CTDSP2 ATP2B4 SDR42E1 LRTOMT PPOX ADM PRSS12 ATP7B SLC2A1 HFE BSG RBM33 THSD1 RASGRF1 LMBR1L SMOX CPQ SELENON ACAD10 LTBP2 KRTCAP2 DAPP1 ARHGAP30 ERI1 CLIP3 CAMK2N1 WIPF1 PWWP2B CTDSPL2 PLD1 SH2B2 MAPK3 BBX SULT4A1 PHLDB3 RHBDD1 AFAP1 ITM2B ITGA4 TUT7 DESI1 ANKRD54 RHOBTB2 VPS37D CTSF MT2A SMO ABCB1 CBX7 ENC1 HDIP1 ZC3H6 CATSPERG LRRN4 SCARB1 PPP1R3G PGLS CCDC88B GPATCH1 TMEM87B SIRT6 MYO7A ACHE FAU PRKACB RNF114 COLGALT2 ARID5A CELSR3 HSD17B14 AP5B1 ARRDC3 IL17RB DEDD2 EXOC6B SLC25A28 DBP C22orf15 SNAPIN GSDME JUNB YBX2 ATXN7L2 SLC4A3 PDE10A PLCE1 PLEKHF1 ARHGAP32 PDE3B HSD17B11 RSAD2 AHNAK2 GPHN PMM1 SPINT2 NUCB1 PRR36 PLXNB3 TSR3 MPPE1 GTPBP2 PIM1 VPS16 EFEMP2 KCNAB2 DLG5 GALNT12 GAB2 ZNF839 ZNF263 CLSTN1 CHCHD5 EBI3 NYAP1 RDH12 CLIP2 NOTCH3 ENOX2 NDST1 TMEM192 ARHGEF6 TST CDC42BPG
